Paper: PMC7401422
Gene lists read by software from the paper's tables and supplementary files (Rummagene). Names were converted to human gene symbols, whatever the organism studied; row order is not kept.

Column: iovs-61-4-24.nxml--Gene_Symbol
Caption: of the genes that are present in at least two clusters is shown in **Table 3**  Overview of the Functional Clusters Between the Different DatasetsFN1SPP1CCND1IGFBP3IGF1MMP3MMP9LTBP1BMP4ITGA8ITGA6CDKN2ACDKN1BTIMP1TNCCDK1BIRC5IGFBP7IL6E2F1HIST1H2BNUBE2CTUBA1ATUBBTUBA4ARRM2GTSE1CCNB2COL4A3COL16A1CTSSMMP12GPX3HMOX1IGF2IGFBP5TNFRSF21PDGFBLOXL4DCNNQO1BAMBITXNRD1RORAINHBAAPOA1
Genes (46): APOA1 BAMBI BIRC5 BMP4 CCNB2 CCND1 CDK1 CDKN1B CDKN2A COL16A1 COL4A3 CTSS DCN E2F1 FN1 GPX3 GTSE1 H2BC15 HMOX1 IGF1 IGF2 IGFBP3 IGFBP5 IGFBP7 IL6 INHBA ITGA6 ITGA8 LOXL4 LTBP1 MMP12 MMP3 MMP9 NQO1 PDGFB RORA RRM2 SPP1 TIMP1 TNC TNFRSF21 TUBA1A TUBA4A TUBB TXNRD1 UBE2C
